Gene lists read by software from the paper's tables and supplementary files (Rummagene). Names were converted to human gene symbols, whatever the organism studied; row order is not kept.

Genes (1222): RGL4, JARID2, SIGLEC5, JDP2, ATP5MG, ARHGAP9, SLPI, HK2, PSMB10, SULT1A1, ARSA, GALM, LTB4R, SEMA4A, RPL22L1, WWP2, CPSF7, PPP1R11, SLC37A3, TRAPPC14, MXD3, IGF2R, TM9SF1, PLEKHM1, SSR4, NCF1, PPP1R18, PYGL, CNN2, GATAD2A, INSIG1, SRF, GBA1, TSEN34, ATP11A, FAM168A, TMEM256, PEX39, PLEKHO2, PBX2, PLIN3, MON1B, HLA-C, ARHGEF2, SLC25A44, CERS2, MKNK2, CYBRD1, ITGA5, TFEB, CHMP1A, ADAP1, PTK2B, NUTF2, R3HDM4, NFKB2, GNG5, G6PD, OAZ2, CLEC4E, CHI3L1, HCK, ATP6V0A1, IRAG1, IMPA2, RAB5B, ADIPOR1, CNPY3, NDUFS3, AARSD1, NENF, CRISPLD2, STRN4, CYCS, TMCO6, DOCK5, EEPD1, CCR3, SBNO2, BNIP3L, SRA1, NOTCH1, CDS2, USF1, ARHGAP26, MLLT1, SUSD6, MYH9, CD48, STAT5A, SAMD4B, CMC2, LASP1, TOX4, CACYBP, NCSTN, ARMCX6, INTS8, ADAMTSL4, RAF1, PEAK3, CXCL16, LIN7A, TMEM164, USP4, PLXNC1, GHRL, ABHD5, CYP27A1, TOP3A, CREBBP, TRPC4AP, LIMD2, PPIF, DRG1, NEDD9, EPS15L1, TRIP12, ARHGEF40, TSC22D4, OAZ1, CUEDC1, QKI, TGOLN2, CAMKK2, IL17RA, CPPED1, BAZ2A, PYCARD, WSB2, TMEM88, C5AR2, ARF1, LMNB1, PPIB, PPP1R12B, XKR8, COX14, B9D2, HLA-E, ST20-MTHFS, H2BC18, PITPNA, CTNNBL1, SLC45A4, B4GALT5, FLCN, ZFYVE27, MPZL1, THOC5, SIK3, FRG1, MYO7B, KIF13A, ADK, SIGLEC9, TFRC, COL18A1, THEMIS2, PTP4A2, TMEM120A, STX16, APOBR, PSENEN, HERC3, HMGCR, MKNK1, JPT1, PREX1, MYO9B, RETREG2, CDC42SE1, DEDD, FOSL2, PANX2, GK, GTF3C6, CIC, VPS37C, GLIPR2, ADPGK, KAT8, ZNF438, LILRB2, GMCL1, ABHD16A, SEMA4B, SMG7, FES, PILRA, CHIC2, LIMK2, SLC9A8, PSPC1, EXOSC6, NATD1, ATP6V0B, FCGRT, LILRB3, ACOX1, EFHD2, DHRS12, ZRSR2, STK10, SSH2, S100A6, CSF3R, PPP1R9B, SRXN1, CHMP3, TBL1X, TADA2B, IL4R, PIK3C3, MLF2, VNN1, PPP4R1, RGL2, ZNF281, SVIP, TMUB2, RFFL, EXOSC9, PLAUR, GMIP, ICAM3, ARSG, CSK, TRIM25, ATP6V0D1, NOP2, NFAM1, CNOT3, MMP25, CEBPD, PGAP6, DOCK2, CXCR1, SLC9A1, XPNPEP1, TSC22D3, ZNF117, ALOX5, MARK2, FAR2, UBE2E3, ATP6V0C, MCEMP1, CD82, MYO1F, GAB2, MCTP1, RPGR, TRIM56, FGR, ZMAT2, SPI1, ALKBH5, GRINA, UNC13D, PCNX1, OS9, STRAP, TFE3, MFN2, CAMK1D, SIGLEC10, NTAN1, KCNE1, SCNM1, NECAB2, SLA, APOBEC3A, NINJ1, EIF1AX, CYBA, GRIPAP1, TSG101, FURIN, ABHD4, PGS1, ARF5, ADCY3, SUB1, CTBP2, COL9A3, CKLF-CMTM1, RRP12, AGFG1, RASSF5, COMMD7, VPS37B, CALCOCO1, FGD3, TIMM17B, FCHO1, SLC31A2, C16orf54, MRPS24, AURKAIP1, ARID3A, UNKL, HEATR5A, AOC2, CAT, TMCC3, UBA1, RNF10, WASF2, THBD, F11R, JAK1, PISD, KDM4B, SLC6A6, PHKA2, FPR1, EDEM2, RELL1, ATG3, ARAP3, CLIC1, SH3GL1, ARL8A, STX3, FPR2, GSN, BCKDK, TMCC1, HNRNPM, RAC2, SEC11C, MXD1, ARF3, ATOSB, MVP, ACTB, ODC1, SMG5, ST3GAL2, ARID1A, ST8SIA4, MNT, ISY1, CREB1, TRIM8, PSMB3, SLC11A1, FAM120A, AKAP13, PHF20, MAST3, SLC44A2, BLOC1S1, TTC19, MAEA, H1-2, ULK1, PXN, ELL, BRD4, KLF7, WIPI1, SLC8B1, DYNLRB1, ITGB2, RPS17, QTGAL, DAPK2, VSIR, PKN2, GCA, LARP4B, TLE4, SDF2, TIGD3, TLR5, TPCN2, ZNF746, CSF2RA, ZNF646, CHSY1, ANP32A, NBN, MYADM, NUCB1, ATG7, FLOT2, MSN, ERV3-1, RNF31, CAPZB, RASGRP4, MRPL21, MAP4K4, HAL, EZH1, TMEM258, HSPE1, IKBKG, RNASEK, STARD10, TACC3, PPP1R2, RARA, ANKRD28, LPAR2, NFYC, TUBA4A, NUAK2, TPST1, GRK2, TPD52L2, H3-3B, TMEM91, PTTG1IP, HTRA2, RNF24, LAMTOR1, ZFPL1, CSF2RB, MT-ND6, TBCC, YPEL3, CMTM1, HDAC7, SLC16A3, TMX4, STMP1, PFKFB4, PADI2, TCIRG1, HCST, ACSL1, EIF4E3, MT-ND5, DYSF, TMEM184B, CREB5, PRRC2A, PLOD1, PTPRE, PPM1F, SRP14, PYURF, ASPRV1, ASPH, ARAP1, TENT5C, NLRP3, TNFRSF1A, METTL23, TOM1, TPM3, IMPDH1, PSME3, PSTPIP1, STAT3, ZNF516, SOD2, GRB10, RALB, ATP6V1G1, TET3, ORMDL3, SIPA1L2, ETS2, RAB4A, NIBAN1, BECN1, ATP1B3, TMEM127, ERF, DHX34, PGK1, NSMCE3, PPCDC, UQCRH, CDC42EP2, TBXAS1, KREMEN1, NEU1, KLF6, TLE3, PRR33, ATP5F1E, DENND5A, LGALS9C, SCARF1, MAP3K3, PIM3, FNDC3B, KLF9, UBE2R2, EPN1, SGK1, MT-CYB, DAZAP2, ADAM8, LAPTM5, PLAC8, MAP2K3, DEF8, TRIOBP, NARF, BIN3, RAB5IF, NPL, WDR45, CXorf38, UQCRFS1, OGFR, MAPK3, CD93, CEACAM4, HSPA6, SLC15A4, ASAP1, UBAP1, SNRPA, RNF19B, ANXA11, GGT1, MAML1, ZNF552, DCP2, MAP3K11, ZNF467, S100A9, ZC3H3, NDUFB1, INTS3, ATXN10, PGD, BRWD3, CCDC88B, MICU1, PPP4C, LAMTOR4, AP5B1, DNAH17, TYK2, CYP4F3, MEFV, MT-CO3, INKA2, ALPL, CTDSP2, FRMD8, FTH1, CARHSP1, HAPSTR1, CALR, BID, XPC, RAB43, ZBTB7B, TNFRSF1B, HSPB1, MCL1, IST1, CEP63, MEF2D, CASS4, FKBP5, LMTK1, ADM, AMPD3, APC, METTL22, UNC119, CPEB4, KATNIP, ARG1, AGER, ARHGEF11, PIK3R5, ROPN1L, APBB1IP, NDEL1, DUSP6, CFL1, CFLAR, DDX24, SERPINA1, CSNK1D, GYG1, ZFP36L1, PHC2, CAMKK1, MEGF6, ATG16L2, TREM1, DPY19L3, ARPC4-TTLL3, HCAR3, ISCA1, MAN1A1, TBCA, SLC36A1, SLC25A37, SMCR8, TBKBP1, KDM7A, SLC8A1, ENTPD1, WIPF1, BTG2, RCN3, NDUFA6, TNFRSF10B, TPRG1L, CHD4, ADGRG3, PRKX, KIAA0319L, MIF, DYNC1LI1, IL1B, DGCR2, RBM38, MAP4K5, GPR141, STX11, SLC19A1, C2orf68, KRT23, NCBP2AS2, PECAM1, DBI, SIRPB2, SRPK1, GRAMD1C, SNX11, PPP2R5C, TANK, NDFIP1, PRMT5, LCP2, DPEP2, UBN1, S100A12, KAT6A, VNN2, RC3H1, CHMP2A, ORM1, ABCG1, NQO2, ST6GALNAC2, MBD6, PARP8, BORCS8, THOC7, RGS2, KDM6B, PCBP2, HSH2D, WDFY3, RGPD5, SLC43A2, STK40, PABPC1L, IRF2BPL, POLR2C, ATP5MK, FHIP2A, RAPGEF2, ZDHHC3, HTATIP2, THBS3, SLC66A2, RB1CC1, RPL36AL, TUSC2, WAS, RCOR1, CEACAM3, EHD1, ATG9A, FMNL1, MCTP2, FUT7, LRCH4, NDUFA9, SPOPL, LRG1, FXYD5, OTUD5, CMTM2, FKBP8, GAS7, F5, MT-ND1, TTLL4, CARS1, YTHDF3, TP53I11, ADGRE2, EHBP1L1, MRPL55, RNASET2, LITAF, CLEC4D, ARRB2, SCYL1, DENND3, FHL3, SNX18, MT-ND3, SLC22A15, FCGR3B, MT-ND2, ACSS2, ETV6, TNIP1, DUS2, CAMK2G, CHST15, AOC3, SUPT4H1, PPT1, LRP10, NASP, RBM5, SVIL, IDS, TKT, MGRN1, CAMP, ARPC5L, RXRA, TBC1D14, GPR108, MPPE1, PSMD4, CUL1, TRAPPC5, PRAF2, ITGAX, PPP1CB, CDA, KMT2B, B3GNT8, AKT1, MAP1LC3A, TERF2IP, PSMA6, DGAT2, LST1, CTDNEP1, HSPA1A, NBEAL2, RTN3, FCER1G, EPC1, FCGR2A, PLEKHG3, SLC16A5, ITGAM, NAIP, ARHGAP25, CYTH4, DHRS7, MAPK14, LPCAT3, RFX2, PRR13, ATXN7L3, NLRP6, DBNL, PLAGL1, NCK2, PARL, CD55, MYD88, EIF5A, PFKFB3, CD59, SHKBP1, ZNF687, STAT5B, RIT1, SH2D3C, PHF21A, KARS1, BET1L, SNX13, IGF1R, PROK2, BCL6, IFITM2, RGS10, RAB5C, DGLUCY, WWC3, ARL11, VAV1, KCNJ15, PRR14, IRAK3, TAPBP, SLC12A9, MID1IP1, SH2B2, HBP1, CSAD, ZDHHC18, BSG, LILRA1, ABTB1, CCNJL, RANBP9, APMAP, CD300A, TNNI2, MTX1, ANXA3, CD300LF, EIF2AK1, NUP50, SORL1, CHST11, SIPA1, NABP1, KLRB1, DOCK4, SLU7, PACSIN2, USP32, H3C4, ACTN1, GNB1, ALOX5AP, DHRS13, UPF1, SLC15A3, USP10, OXER1, MARCKS, RAB11FIP1, PELI1, FTL, CXCR2, FCGR3A, GRAMD1A, FOXO4, MMP9, NCOA2, NOTCH2, AOAH, TNFRSF10C, NCR3, METRNL, CSF1, SMAP2, HDAC4, PTPN6, ST3GAL4, DCAF16, MT1X, NOD2, C5AR1, PHF12, TSPAN2, KIAA0513, A1BG, PNPLA2, TXN, TRIM27, TMSB10, LYN, VMA12, CCDC92, ITGB1BP1, PRMT2IP, SCAP, SF3B5, RNF7, UBL5, MT-CO1, PLCG2, TRAF4, MT-ND4L, PIK3CD, ITPK1, LAT2, MICAL1, PADI4, AIF1, MBOAT7, MSRB1, MSRB2, BASP1, CCSER2, PRKCD, STX10, OSBPL2, CDK17, VSIG10, LAMTOR5, IP6K1, PINK1, SF3A1, RFLNB, HLX, SLC9D1, VAPA, HNRNPA3, S100A8, LSMEM1, PRKCB, KIAA2013, FLII, CASC3, GLT1D1, CBFA2T3, TAF10, LINGO3, TUBGCP3, MAPK13, HDAC5, GSTK1, MBOAT1, RPA1, SIPA1L1, WDFY4, RILPL2, SNRK, ZSWIM8, ATG2A, P2RX1, PLIN5, LTBR, RAB20, SLC71A2, NDUFB3, SLC2A3, HRH2, RIPOR1, RELT, MAN2A2, FAM53C, SULF2, NLRP12, TREML2, RUBCNL, HYPK, SLC22A4, PDE4D, FRAT1, COX16, CDH23, BCAS2, ERGIC1, CYTH2, PCYT1A, HP, GABARAP, SLCO3A1, MROH6, REPS2, DSC2, FLOT1, RERE, PCBP1, SEMA4D, FAM193A, C1RL, TMEM50A, HDLBP, EXTL3, GALK1, TNFAIP2, IL1R2, PSMA2, ATP11B, GPANK1, DNLZ, PTP4A3, ARGLU1, UIMC1, DEDD2, MT-ATP6, BCAP31, PPFIA1, MED25, NFE2, RNF130, NHSL2, ERICH1, MTHFS, ZNF787, PI3, YIPF3, VASP, ALPK1, PRKD2, RPS9, HCLS1, CSTA, NDUFB6, WLS, SBF2, ZNF148, TIMP2, TMEM260, SLC12A6, PIK3CB, PIM2, DHX8, CAMTA1, RBM23, LSM10, GPSM3, MPP1, HAUS4, CAMLG, RBM17, ZNF333, ASF1B, NOP10, ZFAND3, CDC34, ARHGAP27, GRB2, GMFG, PCTP, BRI3, XPO6, PTAFR, GNB2, CEBPB, ITPRIP, SUMO3, CA4, COPE, HIP1, HEBP2, LSP1, PRKACA, PAK1, TZMP1, MT-ND4, GDI1, KSR1, CR1, PGLYRP1, KCMF1, CKAP4, NCOA1, ORAI2, PGGHG, LSM5, MT-CO2, RNF111, CLC, SIGLEC7, PNMA1, NUDT16, TYROBP, S100A10, FAS, CSKMT, ECE1, TALDO1, TCP1, CPNE2, FKBP1A, AGO2, EP300, NBPF10, MED13L, BANP, NSFL1C, H4C8, RAC1, CLTB, SEC14L1, LRRC25, UBE2D1, PDLIM7, GDE1, MBP, LRRC4, PHOSPHO1, RHOG, SQSTM1, HCAR2, S100A11, NDE1, GLYR1, RBM47, SIRPB1, RGS19, NUMB, AVL9, DOK3, COPS9, BTN2A1, MOB3A, MME, SGF29, SKIC2, PACS1, BCL2L11, TBC1D1, NCF2, WDTC1, MYLIP, RAB11FIP4, GLUL, HPSE, AHCTF1, NUP214, INPP5A, UBE2H, SH3KBP1, MINDY1, PDIA3, C3orf62, RBX1, TGFA, CDC42EP3, ADAM19, MLX, RNF167, RALY, ACP3, EPHB1, MGAM, N4BP2L1, METTL9, TAGLN2, DTX2, NADK, GDPD3, INAFM1, PFDN4, NDUFAB1, ZYX, CANT1, BCL3, YIPF1, CD177, JAK3, STAT6, ZNF776, LILRA6, SYK, FUZ, RPL21, TECPR2, HMGB1, BMAL1, TPM2, GRK6, RTF2, MICAL2, TBC1D10B, ANKRD13D, CLEC4A, JAML, NCLN, GPR27, REM2, ABCA1, POR, LILRA2, EGLN2, CD69, RAB35, SKI, LRWD1, NINJ2, PGAM1, PDLIM2, CHP1, PLBD1, USB1, PRELID1, TST, MARK4, SEC61G, DBN1, ADAM10, GMPR2, BST1, FAM174A, SIRPA, RTCB, WIPF2, ASB8, ABCC5, RNF144B, GNAI2, TXNL4A, NUDT5, DNTTIP1, NCF4, AQP9, WBP2, CYSTM1, PLB1, FRY, ABHD2, ANPEP, RBP7, CARS2, AREL1, LIN37, MKRN1, BTNL8, C3orf38, RELB, NDUFV2, TXNDC17, VRK3, SAP25, VMP1, MTMR3, PDPK1
Column: JCMM-25-8271-s002.xlsx-M2-key_module-Turquoise_module_genes
Caption: most of which were consistent with the above enrichment analyses results (Figure 3B, File **S3**)  File S3  Click here for additional data file

Genes (1820): TEKT2, PKMYT1, PP2D1, TAGLN2, LRP10, PXDNL, CAPNS2, BCL2A1, CIRSR, CD83, H2AB2, ABI3, C16orf54, TMEM51, CEACAM1, LSMEM2, PRKD2, CRTC2, ENTPD2, UBAP1, ADAMTS1, SLC5A9, XKR3, CSNK1A1L, GBP6, ATOSB, CENPI, YPEL3, TIGD6, APBB2, TXNDC2, REPS2, VMP1, MID1IP1, TSPAN2, NBPF15, ZNF470, VSIR, ZBED8L, PROC, GPC4, FBXO43, DOK3, USP15, MNMIP1, FOS, DDX3X, FNDC3B, PIF1, TRARG1, VSIG8, SHH, IQCN, GPR37L1, PLIN5, TNNI2, NOXRED1, HECW2, LPCAT2, DSC2, SDC2, ZBTB6, HYLS1, CWC25, SRPK1, BYSL, TAS2R40, MSRB1, CASP5, SLC12A6, CYP4F3, LAMTOR4, PTPN4, PI3, HNMT, JAK3, CLDN4, TMCC1, AMPD2, ERBB2, ZNF132, CDC20, CMYA5, DDO, SH3RF1, S100P, TRMT9B, PLPP3, TP53I11, CCNB3, MLF2, KRT23, HSPA1A, CALCRL, PLXNA2, LIF, LRRIQ3, ZNF57, CDCA2, ANPEP, OSER1, CAMP, LIMK2, LAT2, P2RX1, ALOX5AP, SLPI, C17orf58, KIR2DL3, PILRA, SHOC1, RELA, METTL18, H3-3B, TUBA4A, RBM12B, MAP2K3, SMPDL3B, ELOVL6, KCNH7, CTSL, RIPK4, GFRA2, IGLL5, ACOXL, SLC47A1, H2AC19, ZNF304, LY96, CSF3R, MGRN1, TMEM120A, KIF2C, CRLF1, ARHGEF28, NEDD9, EIF5A2, BMP2, CYP2A6, ERF, IRS2, IRF2, RGPD1, CUEDC1, NINJ1, TLE3, ZFAND3, TTC9, FBXL5, FRY, LSMEM1, UBE2T, NODAL, RP1L1, TAB2, PRRT4, CLSPN, UBE2B, CCRL2, MCL1, INSL3, PRR13, DAZAP2, TCF7, RGL3, IGFBP7, CYP2A7, PIGX, BAIAP3, HSH2D, NFE2, NCOA4, HIC1, MAP1LC3A, SHCBP1, SYDE1, FBXL13, APOL4, FZD2, G0S2, CEBPB, TMUB2, ZNF595, SPACA6, PTX3, RAD51AP1, CYP2F1, TICRR, GPR17, NAV3, SAT1, LRRC18, BASP1, SLC43A2, PYGM, TKT, PPP4C, NAMPT, CCR2, PTX4, TMEM40, FGD3, PXN, TBXA2R, IFRD1, IL6R, ERBB3, SOCS6, MEF2B, NUAK2, BAZ2B, SAMTOR, HAVCR2, GPR15, MECOM, SEMA3B, SH2D1B, CSF2RB, KRTAP16-1, OPLAH, ATP8B4, RGPD2, SYNC, RHOU, MAP7, ALOX5, NHS, DSCC1, LXN, DUSP1, ZNF501, CD163L1, MAP3K2, GK3, NTN4, SPI1, RNF144B, PTGDS, MAP1B, CYP21A2, PPCDC, TLR1, HTRA4, S1PR5, MSANTD4, PDGFRB, KLF7, LRRK2, MPZL3, CEP19, ZNF322, MFAP4, TNC, GPX3, CERCAM, POP1, FKBP8, RDM1, MANSC1, CAMK2G, DEDD2, GJB6, CCR3, PREX1, PBK, STX3, C1QA, CTBS, C3orf62, MFSD6L, PRKACA, DNAJB5, PGBD2, FCRL6, SENP8, CXCR1, KISS1R, MPL, CYB5D1, UBALD2, RILPL1, CCR5, STXBP5, FCAR, NFKBIZ, LIM2, CFAP184, LAIR2, INSC, TMEM253, GLT1D1, QNG1, CENPM, TRIM9, C1QTNF7, LYNX1, SPACDR, IFITM10, MYO6, ZNF491, TUT7, CX3CR1, ATP6V1A, DAPK2, IGF1, MGP, MSL1, COL7A1, RNF175, LITAF, PTAFR, ARVCF, BBS12, COL5A1, CHMP2A, NFKBID, SEMA4D, HCAR1, HERC5, ZNF772, TNFSF15, NEK2, YAE1, SEZ6, KLRD1, TRPC5, ANGPT1, FAM174B, PHF12, RGL4, SLCO3A1, TAS1R1, UQCC6, GBP5, EPB41L4A, RAB3D, GADD45B, RNF24, RASD1, SLC26A8, SMAD7, IMPA2, HIP1, TPST1, ZNF680, TLR9, FGF13, TSHZ3, HCK, ZNF467, DNTTIP1, FAM209A, E2F7, TRIM61, TMEM88, KIF20A, MMP28, VXN, SPP1, NFASC, LST1, ADRB2, SLC25A37, ZBTB7C, CDK1, DOC2A, PALLD, PDK4, GPR18, CYP17A1, CLEC10A, CRPPA, ZNF117, MYOF, DNAAF11, LOXL1, ZNF28, PNRC1, NUP43, FAM53C, GOLGA8S, DNAH7, DOCK4, CEBPD, RARA, CD300E, NADK, BCL3, PDP2, SDCBP, MED18, SUCNR1, GBP2, DEF8, CHIT1, SEMA4A, PPP1R14A, DENND5A, GK, FRRS1, SLFN11, LOXL4, TRPM6, BRIP1, XKR8, GFPT2, ZBTB3, PTPRH, TGFB1I1, ZACN, CDA, ZFP36, TESK2, SNX10, C1R, LETM2, MAFF, ZC3H12A, GALNT14, PAQR6, MKRN3, ENPP5, TRIM25, TP53INP2, PTPRM, RNF141, RGL2, TMEM45B, H4C8, KNL1, MTX1, KRT8, SELENOP, PODN, NSUN7, HSD17B3, ING2, LAMB3, DCST2, FSCN3, FOXO3, TBX21, MMAA, SEMG1, ANO5, SP110, ABTB1, FXYD1, MRPL35, TLR2, PLAGL1, BICDL2, RPGR, WDFY3, IL27, FCRLB, PARD3B, SCN1B, GABARAPL1, NUMB, TLR3, WAS, RALB, KCNJ1, ZNF543, TZMP1, THBD, MISFA, CPQ, CAPN13, LILRB3, GOLGA8O, DHFR2, ABCA7, PIM3, DEGS2, CASTOR2, GCA, BIRC5, ARHGAP26, GSTO2, NECAB1, HCAR2, DEPDC1, DGAT2, IRF6, TOPORS, PELI1, CD180, LPAR2, LACC1, PPEF1, KLF5, ACP3, CITED4, B3GALNT1, MLC1, CREB5, IKBIP, RPGRIP1, CSF2RA, RGS2, HEBP2, OSGIN2, BTG2, SUSD6, TRIB1, LCMT2, DIRAS1, BBS10, AMPH, TPX2, RGPD6, KLF16, BCL6, TUBA1A, DTWD2, DYNLT5, TMEM154, MKNK2, CPEB2, GPR34, FNIP1, SIPA1L2, DYNC1LI1, LIN7A, ANGPTL2, CALHM2, WDCP, OGFRL1, SOX6, TSC22D3, FN1, SLC22A17, MSMO1, PTPRO, WFDC3, WLS, LRRC4, KIT, TET2, EVI2B, RAB39A, MMP25, CHI3L1, RAB11FIP1, TROAP, RUNX2, PGCKA1, SLC13A5, TMEM91, KIRREL3, ZMAT4, XCL1, SH3D19, MAFB, IHO1, NHERF4, CACNA1D, S100A12, H2BC21, ISG20, PFKFB4, H1-6, AKR1C3, CD82, ZFP36L1, KCNJ2, RAP2A, BID, RELT, ZNF614, CXCR4, TNIP1, AHCTF1, FPR2, LCTL, SLC22A3, IGSF22, DXO, ITPRIPL2, NR4A3, SOX5, ADGRE3, CCDC152, ARHGEF40, SPATA2L, MBOAT7, PRMT2IP, KRT86, CYTH4, LMTK2, PLEKHG6, TDP2, THOC5, STK40, SH2B2, H2BC18, ASPH, PRKN, NECAB2, HEY1, JAG2, KAZN, OR52K2, IGSF6, RCN3, KLHL9, RNF39, UBE2R2, PRRG2, RIPOR2, ACSL1, LINGO2, MAL, TMIE, RBM47, SIK1, NMUR1, NECTIN4, TTC39A, SVIL, OLAH, FRAT1, CCDC17, DSG3, U2AF1, SLC16A14, GRK7, QPCT, CUZD1, NIPAL4, SLC18A2, DCBLD2, DRC12, SCIN, TREML2, MAP1LC3B2, MBD6, GNB2, FPR3, LIMS2, CASS4, ZNF691, TOP2A, C5AR1, SERTAD3, FMNL2, TLR6, CFAP92, KIFC1, CEP63, KATNBL1, NDFIP2, UPK3B, SCRT2, KLRF1, LYPD4, HSD17B11, ELOVL5, APOBEC3A, HLA-E, CLEC18A, ASAP1, USP32, P2RY13, MIDN, NUDT11, ZSCAN18, DPEP3, PDLIM4, INKA2, CPEB4, TGM3, SH3RF3, H2AC6, SDSL, COMMD9, MX2, NLGN3, ERI2, YAP1, UBXN2B, PPIF, IL1R2, EDA2R, ANXA9, DDX43, SMIM10, NLRP6, TREM1, CLEC7A, NRGN, MTHFD2, PEAK3, APBB1IP, FBRS, INMT, ZNF572, H2AB3, GLUL, CDC25A, DHRS13, CDC45, B9D2, B9D1, PRDM5, NCBP3, RESF1, ZBED8, CDH2, SIRPB1, CDH4, RRM2, RTF2, PTGDR, POU5F1, KIAA0825, NIPAL1, DOCK5, TBC1D14, EFHC2, PANX2, CNN2, CSAD, MTSS2, EIF4A3, ERV3-1, SPTB, PTPRE, BLTP3B, FAM124B, FAM8A1, EEPD1, TGM4, RAD51, EDN1, SPEG, PRSS1, DTL, RASGRP4, JUND, DNAJC25-GNG10, INAFM1, GAREM1, PER1, PPL, RRP12, PPP1R12B, HEY2, ACSS3, RAF1, TP53RK, CTTNBP2NL, NCOA1, IFIT2, ETV6, CANT1, COL27A1, APOA2, IFNG, CD46, DNAH17, FAM43A, ID1, AOC3, HOXA5, DYNLT4, MATN1, SLC11A1, NOTCH1, KDM6B, CCL4L2, TM4SF19, CCPG1, TSPEAR, PGAM4, SBNO2, MYO5B, ZSCAN31, NRG1, SLFN5, IFIT3, HRH2, NARF, BOD1L1, FRAT2, IL4R, NFKBIA, P4HA2, MYH11, FLT1, PLEKHG3, BORCS8-MEF2B, FCHO2, HAVCR1, OSMR, RGS17, HYCC2, H3C4, TMED7-TICAM2, CYP4F2, CEACAM3, TALDO1, DNAJC28, RTP4, SLC37A2, TFE3, AKAP5, SIGLEC7, VWA7, FAM209B, EOMES, PLIN4, PAK1, SGK1, PCBP3, IFITM3, GPR137B, N4BP1, MMP9, EVC, B3GNT8, CEP15, PPP1R3B, NRXN2, TMEM164, KY, CCL3L3, TPD52L2, CHCHD10, SPATA31H1, QTGAL, IER2, CSPG5, MNDA, PPP1R17, MARK2, IRF1, MSH4, TMEM144, KLK1, CCR8, TNFAIP2, LRRC69, DAAM2, DNAH14, MLLT1, SMAD9, B3GNT5, CHSY1, C1orf116, OLFML2B, SLC22A14, CRABP2, SYT2, EPOR, DTX4, VASP, SLC7A9, ROPN1L, MND1, SCLT1, ESR2, DLGAP5, UBC, IFITM1, FBXO5, STK39, SLC4A10, GMFG, WBP2, SPRED1, S100A9, GDF15, CGAS, TNFRSF1A, ANXA3, AASDHPPT, GOLGA8Q, SPN, NCAPG, DNAJB7, PTPN20, TMEM252, PLEKHH2, FBXO45, HLX, IGIP, DYSF, CDKN2D, TST, ABHD10, SOCS3, ZNF608, KCNIP4, CR1, DKK3, SPNS2, PIP4P2, KIF13A, SPATA9, CORO7-PAM16, CCL3L1, KCNJ15, DDIT3, NFIL3, SAMD4A, PLXNC1, ZNF780A, CBS, ZSWIM3, RHOG, LAPTM5, RAB5IF, JMJD6, FLOT1, AP3B2, CCNJL, ATP8B1, PLK3, MAP3K11, RUBCNL, NFKB2, SMCHD1, BATF2, BCDIN3D, KNDC1, KIAA0232, EPHB3, ZNF234, MARCKSL1, CHST15, PAPLN, ZNF547, MTHFS, CORIN, KIF14, SMAP2, SPON2, TECPR2, IRF2BPL, DDX60L, TRIM36, STUM, TRIM17, NCK2, MGAM, ZC3H10, CYGB, CKLF, PADI6, ARHGAP9, ZNF394, MXD3, GNG10, SLX1B, RIN2, SFRP5, LRRC43, TNFRSF17, CYTIP, RCVRN, FTCD, CADM4, GPR27, DENND3, ITPRIP, KRT18, BMX, IFIT1, NFAM1, YPEL5, TSLIG3B, HORMAD1, YIPF3, RASSF2, KIF11, CMTM2, PPP1R15B, DIAPH3, NRCAM, ZNF879, PCSK1N, PEX11A, RAB5C, CNNM2, CETN3, PHOSPHO1, LYN, ETV7, IDH1, TSPAN15, RASSF3, KIF4A, FLOT2, CCDC127, RBKS, KCNB1, THEMIS2, LZTS3, SHKBP1, ABCG1, CDKL5, ACKR3, ITM2B, ATP6V0B, KIF23, PCGF2, MEGF9, MMP23B, RAPGEF2, SLC19A1, C19orf84, RNF19B, GAB1, C8orf58, CLEC9A, CAMKK1, WHRN, JRKL, CFAP45, HECA, SHE, TP53INP1, QPRT, CPD, RTN2, PBX2, PPM1F, FUZ, HMMR, DNAAF4, UIMC1, CACNA1I, CD38, KANK1, IPMK, COL11A2, DNAJB1, SIGLEC10, TIFAB, ZNF215, CD177, LYVE1, SNAPC3, AP1M2, SLC22A4, CCDC13, NDEL1, ABHD4, KCNN3, PTPRF, ST6GALNAC2, C3AR1, IGSF23, PISD, RNASET2, MS4A4A, UPB1, IMPDH1, ZYG11A, TTK, ACOX1, PABPN1L, SSTR3, CMTM5, PRTN3, INHBB, FASLG, COL6A1, TG, PPFIA4, P2RY6, REM2, PKN2, SMIM15, CSRP2, MICAL2, ZNF594, H3C15, RAI2, CCDC148, POLQ, FTH1, PELI2, ARG1, NIBAN1, PTGFRN, ELOVL3, SLC12A1, MME, LAMB1, SDK2, SMG8, JCHAIN, WWC3, ABHD5, GRAMD1A, PALM3, FCGR1A, LGALS9B, ELL, WDR5B, PBXIP1, HAS1, DEPDC1B, LILRA2, INPP5A, H3-3A, DGLUCY, RAB43, LRRC70, CATIP, HGF, LPAR5, H1-2, ARHGEF4, MCM10, MEGF6, AOC2, MYO1F, GPC2, CPED1, ALDH1L2, AKIRIN2, CXCL8, C1QB, CTRL, MAP4K4, KCNS1, FPGT, ST20-MTHFS, TUBB4B, SLC45A4, TNNC1, MOK, SHROOM4, KIF18B, SOFU1, ZNF687, SEMA5A, PACSIN2, ZNF695, TBC1D1, MSR1, TMEM132D, B4GALT5, ZDHHC19, CACHD1, PGLYRP1, EIF1, KREMEN1, CCIN, XCL2, MED25, COL9A3, SCARF1, SORL1, CDKN2B, IFITM2, KCTD6, C10orf105, KRT81, CCDC71L, MED12L, NINJ2, GLI1, PRPH2, ZNF780B, RORB, MUC1, SPTLC3, MAP3K15, ABHD6, BLM, CMTR2, TSPAN16, LRRC25, SLC16A5, VIT, UBTD1, NEBL, FLT4, MINPP1, ICAM1, SYN2, MSC, PMAIP1, TUFT1, ETS2, FAM174A, MXD1, ECE1, PDZD8, ARHGAP8, NFYA, TMC3, CFAP58, PLEKHF1, STAT5B, PHF21A, CXCL6, MANEA, SCN5A, CLEC4E, GPSM3, DOLK, SLC10A1, ITGAX, JMJD1C, CREBBP, ATP7B, B3GALT2, GRAMD1C, IL1B, GINS1, PGGHG, NABP1, TBC1D3, DOK4, ZNF835, RIMBP3B, IGSF9, COL15A1, ST3GAL2, MYO7B, MADCAM1, PCDHGA5, SRGN, USP43, MELK, GIMAP7, PLB1, GPR20, ARK2C, DHRS12, OAZ2, MAPRE3, SSH2, MYORG, ZYX, BUB1B, TNNT3, LTB, ASPM, CCNL1, MMP24, PDE4B, SRXN1, SEC14L1, CMKLR1, FMNL1, SEMA4B, PLCL1, PPP1R15A, CLEC18B, ZNF746, IFT56, CKS2, GAB2, STARD10, NT5DC4, SLC15A3, ADAM8, NR4A2, TSC22D4, HSD17B13, GHRL, TAS2R3, ZNF628, SLC28A3, TIGD3, AQP9, IDO2, GNPTAB, CYB5R4, HAPSTR1, BAIAP2, SLC16A3, NCF4, CISH, MATCAP2, PDLIM7, SLC44A2, DCST1, ST3GAL4, RNF222, CYRIB, NCF2, MERTK, NDE1, INTU, BEND7, RALBP1, MPZL1, CA4, GLIS3, SLC12A9, TYMS, TREML4, CCDC68, CYTL1, NCAM1, HPN, IRAG2, MKI67, LZTS1, TLR7, SHISA5, HSPB9, KDM6A, CHRM4, CSGALNACT1, C8orf88, F5, LRCH4, PRMT6, MBOAT2, ADGRE2, NACAD, DDX39A, HAL, USP6, LYPD2, RPE, PGAP2, ESCO2, EPHB4, SPAG9, INPP5J, IRAG1, SLC1A4, UBR2, TMCC3, ENPP4, CNN3, RSPH14, CD86, TNFAIP3, ENTPD1, PARS2, FFAR1, FOSB, BOK, CA14, CFAP54, GPR162, ADRB1, PFKFB3, ANKUB1, CHST2, ZNF443, ZNF816, MYO3B, NUP210L, ZCCHC2, GARIN1A, PTPRB, CEP55, SLITRK4, NCR1, FZD4, PRF1, NR6A1, SECTM1, GABRR2, EHF, PGLYRP2, LRFN1, AP5B1, TSEN34, C18orf54, ZNF438, MOCS3, STEAP4, YES1, SULT1B1, TMEM119, CYSTM1, RANBP17, NR3C2, MEFV, GNB3, GNAQ, FCGR2A, RFK, PTPRN2, GPR160, WNT7A, ERGIC1, LENG9, ST8SIA6, FOXH1, PPP1R18, SFN, S1PR2, ZFAND2A, ZDHHC18, GPR82, HCAR3, SELL, IL1RAP, SLC7A11, SH2D4A, PTTG2, DHX34, NTN3, FFAR4, ELF3, GNAT2, DRC5, FHAD1, SCD5, HSDL2, ICAM3, MYBPH, FPR1, CEACAM4, JUNB, SUSD2, ENKD1, GREP1, IFITM5, SATB2, BTNL8, H3C1, TIAM2, RILPL2, ADAMTS14, E2F8, CCDC9, SPAG6, CSRNP1, RERE, PDGFD, C1RL, APOBEC3B, FOXO4, FSTL1, PRSS22, SPC25, SDK1, LFNG, ETNK1, RAB3C, ISL2, DRC7, FCGRT, SERPINA1, MPPE1, PDE8B, RNF149, VCAM1, H2AC18, MAP2K4, HHLA2, MYADM, CASC3, GEMIN6, H2AC20, CD300LD, ARRB2, MAK, OTX1, SYCE2, SCYL1, ACTN1, CRISPLD2, FOLR3, RUMY4, SOS2, TYROBP, PHACTR1, GIMAP5, JPT1, ARMCX1, HIF1A, PIK3R3, ALPL, H3C14, MAP1LC3B, EGLN2, TMEM71, TFEB, CACNA1A, P2RY14, WNT5B, IL13RA1, CLDN9, ANP32A, ITLN1, DHRS9, CXCR2, CENPE, C4BPA, PRDM8, NOP10, DBNDD1, IL1R1, CHGA, ZNF2, CA12, CNTNAP3, ANKRD35, TNFRSF12A, GIMAP6, APOA1, UBN1, RIT1, NPTX1, CLDN23, SIGLEC5, PGS1, F12, SUV39H2, CRACDL, CCNP, CALHM1, TNFAIP6, TMX4, EXO1, RTN3, PALM, CNIH2, PPP1R27, IGF1R, SLC22A1, FAM194C, XPO6, CDC42EP2, TTC38, CD55, RFLNB, CDK14, PRRG4, PYGL, SGPP2, EPHB1, BEST1, CCL4, GSN, CYP1B1, STX11, PXT1, MRPL50, UBE2J1, CFLAR, NMI, DMRTC2, SF1, ASPRV1, KIAA0319, ZFP37, PINK1, SDC3, SKA3, ORAI2, NUF2, KCNK7, RAPGEFL1, DPEP2, TOGARAM2, WNK2, RNF13, SLC9A8, RELB, FOSL1, HLF, SLC1A3, GIMAP8, CXCL16, SAMD8, KIF15, TGDS, RBPJ, DNAJC25, STAT3, PTGS2, CSF1, SLC6A6, EPB42, ALPK1, PRR7, CARD19, DGKK, DHCR24, CDKN1C, PTEN, FAR2, PTPRN, C11orf42, PTP4A3, NAPA, TMEM163, TCN1, ITPK1, FFAR2, S1PR1, HLA-C, KCNE5, CTRC, NPL, HAUS4, GCNT7, LEP, CCNG2, R3HDM4, RAPSN, C19orf33, ASF1B, NRBF2, TOM1, PHC2, C2, GADD45G, NTNG2, TGFA, CLCN4, LAMP2, PADI2, NOD2, CNGA1, CXCL1, PIGM, CD274, RICTOR, PPP1R1B, AZU1, ALPK3, IL1RN, ANKRD13A, MYH10, VNN2, ABHD12B, NKX3-1, ANXA11, LRG1, ARHGEF33, RRAGD, CREG2, ADIPOR1, FHDC1, CYP2D7, LGALSL, KBTBD8, TCP11L2, DBN1, UBE2D1, NCF1, SPATA31G1, GZMB, DTX1, OSCP1, TOR1AIP2, F11R, ANGPTL1, C1QTNF4, CIBAR1, HSPA6, RIMBP3, BTBD19, EHHADH, B4GALT6, EGR3, IGDCC4, MS4A7, JAML, PACS1, RAP1GAP, PADI4, GAL3ST4, POLE2, MAPK3, PTPRG, GPR3, NOS1AP, HCLS1, COL9A2, ORM1, GFAP, CCDC125, TLR4, SMTNL1, GTSE1, JDP2, MS4A14, MTMR3, MCAM, ADGRG1, TMEM132A, CBX4, ZNF516, DUSP19, NHSL2, ZNF260, S100A8, NSFL1C, ZNF17, KLLN, EPS15L1, ASCL2, AGO4, RFX2, FAM110C, WNK3, OSM, GCM1, TNFRSF10C, C17orf107, ZNF221, SIPA1L1, SLAMF7, FARP1, APOBR, TNXB, OXER1, CKAP4, NBPF9, PHLDA3, PROK2, ZNF416, ZNF35, LPAR6, PPP4R1, ERICH3, CNTNAP3B, FCGR3B, CPPED1, ADGRG3, FFAR3, COL18A1, ADORA2A, COP1, PSAT1, BST1, ADM, CDK19, ZEB1, F2RL1, CMTM1, BIN3, ATG2A, ATP2A1, GRIP2, RAB36, C1QC, FAS, CACNB4, THBS2, TEK, RAD54L, SIRPA, NRXN1, S100A11, SPIN4, GMIP, KBTBD6, ALDH1A2, ID3, KIFAP3, NANP, GINS2, NLRP12, CAMK1D, WDHD1, AVIL, STRIP2, CYP4F12, DUSP2, FUT7, ITGB4, ATG16L2, LRWD1, CACNA1E, HJURP, CD248, SLCO2B1, EFCAB12, EGLN1, MINDY1, MARCKS, KIF27, ACER1, MYBPC3, SNX2, FAT4, LSP1, PLAUR, RELL1, ULK1, BRI3, SPC24, CLEC18C, KDM4B, BACH1, IGF2R, VWA5B2, TEDDM1, BNC2, APOBEC3H, TACC3, ISM1, FZD1, SOD2, FANCF, PLA2G4A, SLC2A3, NQO2, OSBPL2, OR52K1, PLAU, C5AR2, LY6G6C, ABCA1, ELAPOR1, EPHB2, LMTK1, CDS2, ARAP3
Column: JCMM-25-8271-s004.xlsx-LC1_vs_normal-Gene_name
Caption: vs N (1838 DEGs) were identified, with only 765 genes overlapping (Figure 4A, File **S4**)  File S4  Click here for additional data file

Paper: PMC8419186 (part 2 of 3)
